Gene lists read by software from the paper's tables and supplementary files (Rummagene). Names were converted to human gene symbols, whatever the organism studied; row order is not kept.

Genes (5): PCSK9 PCBP2 MST1 CDH1 HSD17B11
Column: pbio.2001882.s029.xlsx-Fig_S15A-RT-qPCR_transcript_levels_4_hour_treatment; pbio.2001882.s029.xlsx-Fig_S15B-RT-qPCR_transcript_levels_4_hour_treatment
Caption: and two queued ribosomes. The individual quantitative observations that underlie Fig 1B–D are in **S14 Table**  Individual observations underlying Figs 1B-D, 2, 4E, 5J-M, S9A-D, S10B-F, S11, and S15A-B are in supplementary data table S14.(XLSX)  Click here for additional data file

Genes (19): BCAP31 PLA2G15 LTBP3 EMC7 PODXL2 IFI30 CDH1 BRI3BP NAGA SUMF2 MDK CCR1 RPL27 MST1 SUMF1 DPCD PCSK9 USO1 CD99
Column: pbio.2001882.s027.docx-0-Gene
Caption: PF-06446846-induced stalls after 60-minute treatment.“Z-score” columns refer to the Z-score for the Dmax value, and the changes in read desnity 3’ to the Dmax position with 1.5 and 0.3 μM PF-06446846 treatment, respectively.(DOCX)  Click here for additional data file

Paper: PMC5360235
